Paper: PMC12436649
Gene lists read by software from the paper's tables and supplementary files (Rummagene). Names were converted to human gene symbols, whatever the organism studied; row order is not kept.

Column: 41467_2025_63902_MOESM1_ESM.pdf-14-Unnamed_5
Genes (5): RPS28, RPS20, RPS15, RPS19, RPS21
